Paper: PMC3261992
Source: Rummagene, which extracts columns of genes from supplementary tables. Genes are given as human symbols even where the study used another organism, and not in the table's order.

Column: ehp.1103809.nxml--Target_gene; ehp.1103809.nxml--Age-adjusted_model
Caption: gene expression. In age-adjusted regression models of log-transformed BPA concentrations against log-transformed expression levels (**Table 3**)  Estimates for the associations between natural log of urinary BPA concentrations and gene expression intensity (log transformed), in age-adjusted and fully adjusteda regression modelsGeneESR1ESR2ESRRAESRRBESRRGARAbbreviations: ND, not detected; Std, standardized. aFull adjustment included age, BMI, study site, educational attainment, and LDL cholesterol and triglyceride concentrations, plus percentages of neutrophils, lymphocytes, monocytes, and eosinophils.
Genes (6): ESRRB AR ESR1 ESRRG ESRRA ESR2
